Gene lists read by software from the paper's tables and supplementary files (Rummagene). Names were converted to human gene symbols, whatever the organism studied; row order is not kept.

Genes (10): RAPH1 FBXO2 PHRF1 DDX39A PHF14 IBA57 IRF2BP1 DIDO1 GGT7 HMGN1
Column: fmolb-12-1591644.nxml-TABLE_3-Protein

Genes (11): KLKB1 C1R FGB C1S F2 PLG FGA F13A1 PROS1 F10 FGG
Column: Table6.xlsx-Sheet_1-Gene_name

Genes (843): ITPA NPNT DRAP1 NCDN RTF1 EIF4G3 UBE3A ELOB AP1M1 HACD3 TNS1 ATE1 PPME1 SGCB GLRX3 C9 GCLC ASPN SRA1 SMARCA4 COL3A1 FHIP2A CTSG CKB PZP HSPB7 PPFIBP2 FGG APOE DDX50 ALDH6A1 TAB1 XPO5 EIF5B DSP CMA1 PVR FABP4 CLCA2 TRRAP MUC5B BZW2 ADH1C ALDH1B1 EPHX1 SMARCA2 ALDH3A2 THRSP CACNB1 APCS DIDO1 MOSPD2 CUL3 CDK5 ACTA2 AZGP1 LETM1 SERF2 TGM3 ACBD3 MSMO1 SERPIND1 KPRP STRA6 NAA25 AOC1 MRPL53 HSPA12B PABPN1 MSTO1 CST6 PI16 ACOX1 CAVIN1 BCAR1 RAB12 RBM8A LIMS2 GNB1L RPRD2 ANXA9 PLD3 PKP2 GIT1 NDUFA8 CES2 FUS CHGB SMAP2 ENDOU SMG1 KIAA0319L HNRNPH3 CEBPZ CMC4 SRRT MAP2K4 WDR45B GAPVD1 SLK PRMT1 MAOB FAHD1 EPB42 TNS3 HMG20A KLKB1 INPP5D USP8 ARAF PAPOLA FOLH1 CKMT1B RFC4 MIEN1 PPP1R14A FAM3D MAP2K1 CERS2 TRAPPC6B PCM1 ORM1 SNRPC YTHDC1 TAGLN SNU13 PGM5 CYP27A1 C1S VWA3B FBLN5 MTARC1 MYH7 EXOSC10 PAIP1 AKR1C2 PTCD3 HBE1 B4GALT1 EEA1 PIK3CD BRAT1 ACAT1 IL36G CPZ SPTA1 YTHDF3 CD209 CPSF3 NUP35 ALDH1A2 COL17A1 MLF2 PHRF1 LAMB2 MAGED2 COL15A1 DDX39A ITIH3 F13A1 TELO2 DCN GNA11 PCNA SLC4A1 RECQL PDP1 UHRF1 SLC27A2 GUCY1A1 ZNRF2 ADPRS CACNA2D1 LAMC1 PLIN4 ITIH1 MRI1 EIF3G FAT1 RBMX PRPF39 CD248 ETFA PTPRF FKBP3 MAPRE1 EPX ARHGAP17 ACOT7 COTL1 SMNDC1 SLC26A3 CD1A PUM1 DIMT1 TCEAL5 SLPI STRN LAMA3 MFAP4 NDRG2 TBC1D2 CBX3 FERMT2 B4GALT7 SPECC1L IGF2BP3 IL4I1 CDC5L IMMT PCYT2 THOC2 MINPP1 SNRNP40 RAB3GAP1 KRT6B CTSZ BCAM MYH13 EFL1 MYH11 PDPK1 APOA1 VPS11 TGOLN2 HTT BRIX1 TRPV2 PALD1 UBL5 MORF4L2 HPX UTP14A CFH PRPS2 OLFML1 CDK2 KHDRBS1 AKT3 SERPINB4 SSU72 P4HA1 CD2AP COPA HNRNPH1 MAGT1 C4B_2 XRN1 IKBIP ECHS1 C1QB BGN GPD1 PPP2R5D ERP44 HEBP2 GNAI1 TIMCC AGRN CAV1 AGPS KANK3 CDH17 CAVIN3 TPM4 AKR1C3 SOD3 RABL3 DMD RBM3 CLEC11A PLOD3 CNTN1 ADH1B USH1C OS9 CD36 TYK2 NHERF2 HSD3B7 PLG ANXA2 EHD2 S100P BMP2K NUFIP2 KRT38 ARF5 NAP1L1 FAM162A GFRA2 FHL1 INTS3 TANK IFIT5 ARMC8 COL6A1 PROS1 DDX5 TSC22D4 CALML3 STMN1 TNRC6B NEU1 F10 DNAJA1 ILF2 VASN CAV2 NDUFS5 LBP RAPH1 CASP14 PIEZO1 CFD PRG3 PXK ISY1 PLS1 PLEKHO2 APOA4 NAA50 LRSAM1 YIPF5 PAM16 RTN3 PFKP ETHE1 NUP62 PEX14 NT5C2 CANX GSTO1 LYVE1 TOMM34 ABHD5 SERPINF2 IBA57 STX5 COMMD5 GPX3 NUP153 CRTAP PPP1R13L FNDC3B EIF3H MPRIP IFI35 GARS1 FBLN2 PLIN3 CD63 EXOC3 SLC39A14 G3BP2 SERPINA5 TCOF1 DCTN5 ZNRD2 GSDMD IPO7 KIAA1217 COL6A3 LMAN2L TRAPPC12 SF3A2 IRF2BP1 CYP51A1 DPT BUB3 ZC3H14 GABPA SNRNP70 DPCD XRCC6 PRELP CLINT1 EIF4EBP1 ALG2 FAM25G C1R SELENOM PRDX3 DSG1 EIF5 SCD CEMIP2 PEX5 DNAAF10 FAF1 APEX1 COL4A1 MSH6 EXOC1 APOL3 TMEM40 SAFB EXOSC7 PES1 MACROH2A2 GLB1 HCCS UGDH SERPINB10 HNRNPA1 TTR MBD2 MMP8 CD276 POSTN FGB PRNP VAPA CD163 EIF2B3 SEPHS2 FLNC FASN SPON1 RAP2A CDK9 PDIA4 SERPINA3 CEMIP SKP1 MRPL50 SRSF11 CP H1-5 WIPI2 VCL CLTB GGH RBSN APLP2 RSL1D1 RHOT2 CFI COG1 MGST3 APOH IMPACT ATXN2L GSTM2 A2ML1 AKAP12 VTN SF3B5 NHERF1 RABGGTB UQCRB GFAP CLCA4 NUDT16L1 LYN SERPINC1 CBL GTPBP4 DDX54 CDC16 PSPH AMBP HNRNPLL CFHR5 NHP2 EHD1 UQCR10 PTPRCAP PADI4 RAB22A OSGEP PELP1 LAMA5 SYNPO2 GHDC PDCD5 GTF3C5 CLEC3B BDH1 SMTN STRAP GLUL PRKCSH PDPR ACAD11 UTP15 LORICRIN GALM HSPB6 OGN PRPF4 PARP10 CPQ DYSF LAMA2 LPP LGALS7B LMF2 PRKAR2B MGST1 GTF2F2 CD9 ESYT2 CDH1 NPM3 FBN1 KIF13B EFEMP1 FBXO2 APOC1 GFM1 QKI FYB1 GOLGA5 SULT1A3 HPGDS MGLL MMRN1 MLIP EIPR1 HAL FYCO1 HNRNPA0 PHF14 L1CAM MPC2 SAA4 FLOT1 FCN3 ASS1 POLR2A KHSRP SELENOP MARCKS SERPINB12 SRSF1 GDPD3 REG4 PHGDH ACTR2 ARL3 ABRACL ECHDC3 SEC13 FBXO22 IDE RAD21 STK39 KRT3 PTMA NPLOC4 LAMA4 DNAJC11 NUDT21 SERPINF1 FGA CDK11A PPL HTATSF1 BTAF1 ADAMTSL4 SERPINH1 SMPD3 C4BPA DBI AIP HLA-E HSPA14 GOLGA7 CEACAM8 RAB25 VWA5A CREG1 MAD2L1 MBNL2 PICALM PANK4 NAXD PITRM1 VWF SCLY TPSAB1 ECHDC1 EHHADH GRK5 PDIA6 FZD1 POGZ SYNM TINAGL1 THG1L RPP25 TBC1D9B RILP ISG15 HOPX TTC9C ENOPH1 VWA1 NDE1 AKR1B1 RAPGEF1 NUCKS1 MCM4 PBRM1 SACK1H CLCN7 TMOD3 ANXA4 ACSS2 PAWR ADRM1 ETFB SRP14 C8B CA2 PYROXD2 ARHGAP18 SORT1 TSPAN14 ACADSB COL6A2 PLS3 LOXL2 HMCN2 PCK2 MUSTN1 BCAT2 PRXL2A LYPLAL1 HP SBSN GALNT1 COL5A2 NDRG3 COL1A2 MESD FARSB LYZ MTHFR CCT5 TMEM45A PAPSS1 SPRR2D MAPRE2 COL2A1 BMS1 MAP2 RPL14 TMUB1 FOXK1 ACSL3 ARFGAP2 COL4A2 RCN1 CLIC3 EVPL LUZP1 SPATS2L GPT SORBS1 MAP4 SLC38A10 RPL23 NDUFV1 CPSF4 LUM TGM1 KRT1 DDX39B PABPC4 ARMCX3 GGT7 GALNT12 HLA-DPA1 FSCN1 MRPS26 OSBPL8 RIPOR1 THBS2 MEGF6 WASHC3 FKBP7 ANTXR1 MFGE8 UBE4B TLE3 ME1 EXOC4 NUDCD3 LEMD3 KRT15 DAG1 SIGLEC1 MAOA ADIPOQ KRT14 NUMB ATP5PO CYB5A DCAF7 ZNF512 SLMAP WDR13 PSIP1 COQ7 UBA5 COL14A1 CPS1 MSR1 MTTP SRPK1 AGR2 TRIM28 LMOD1 DDX42 PLXNC1 APIP ABRAXAS2 NID2 CCN5 PGM3 TMPO XRCC5 SFRP2 CXCL12 ACSL1 FEN1 NNT XPO1 TMEM33 APOB ABCC3 NOP56 HSP90AB1 POTEF CEACAM7 S100B ZFAND1 PCCA RBKS LSM2 PSMC4 PHKB AOC3 CD99 COL1A1 TNXB LSM6 PLIN1 NID1 CPD SNX15 WDR12 TIMP3 SH3BP1 JUP TPRG1L TPRKB NAT14 CPA3 HDGFL2 UQCRH CAT PCOLCE H1-10 CEACAM5 CTTN COL5A3 CLU DMBT1 SUGT1 MYLK POLDIP2 HMGN1 SAP18 TREX1 AGXT NDUFB4 PELO RALY IL6ST NDUFS7 RAB3D SOD1 RYR1 MATR3 CALB2 DIPK2A CDK1 TPD52 PKP1 COL21A1 RNF170 DES PPP6R1 HSPG2 TUBB6 PEX19 COL12A1 HNRNPH2 KLK7 DCHS1 F2 SRSF10 PPP1R12B GEMIN5 IPO8 CPA4 QPCT FKBP4 SNRPD3 UBXN7 GPA33 KPNA2 LIPE ITGA11 HNRNPA2B1 PMM2 ARHGDIA NUCLEOLIN MUC2 FGL2 BTNL9 PPP2R5A SRP72 ABI2 CAVIN2 QRICH1 CBX5 RFC1 LIMD1 COQ8A FLOT2 CASP3 HADH FDPS LUC7L UQCRC1 ADIRF EXOSC4 LPCAT1 SH2D4A
Column: Table4.xlsx-tumorvsNormal-Gene_name

Genes (299): GGT7 LMF2 BCAR1 MUC2 FOLH1 PI16 TPRG1L CDK5 NDE1 GHDC IGF2BP3 CEACAM5 CMA1 TRRAP CD1A SNRNP40 PKP2 CDH1 MARCKS IRF2BP1 LUM SMPD3 MEGF6 KANK3 KHDRBS1 EEA1 CALB2 GLB1 RAPH1 EXOSC10 BTNL9 INTS3 GTPBP4 SF3A2 PLEKHO2 SAP18 LSM2 ABHD5 CXCL12 ARHGAP18 TPM4 HNRNPA0 MSMO1 SMTN RAB3D RBSN SRSF10 CRTAP HMGN1 TAGLN UTP14A PLIN4 G3BP2 SERPINF2 ALDH1A2 RFC1 DMBT1 BMS1 PLIN1 IL6ST ANXA9 EPX SCD YIPF5 MFAP4 AIP RBMX RABL3 COMMD5 CD36 CLCA2 AGXT FAM25G GGH BDH1 NAXD GFM1 TPSAB1 PCCA RAP2A CDC5L COG1 KPNA2 EXOC1 VWA3B LPCAT1 GNA11 SLPI PIK3CD AOC1 RFC4 IFI35 LIPE RTF1 MAP2K4 ABRAXAS2 NUCKS1 PTPRCAP PRELP ADH1C THBS2 CFD FAT1 PAPOLA CD99 COL1A1 ABCC3 LGALS7B DIDO1 VPS11 UHRF1 BRIX1 MLF2 SOD3 PES1 EFL1 XPO5 SRP72 TRAPPC12 PAWR KRT1 PARP10 SERPINB4 LYVE1 DCN DIMT1 CEACAM7 LOXL2 CAV2 GALNT12 ATP5PO ENOPH1 NUDCD3 GPX3 HLA-DPA1 VASN WDR45B NUP35 FBXO2 SLMAP MOSPD2 RAPGEF1 PMM2 GTF3C5 RPRD2 RIPOR1 CBX3 GOLGA7 CEACAM8 MUC5B SRSF11 ARMCX3 QPCT PCM1 YTHDF3 NAA25 TMEM40 SMG1 PRXL2A MCM4 FABP4 TMOD3 SNX15 CASP14 AGR2 MSTO1 NUFIP2 MSR1 TELO2 PAM16 MAOA CCN5 FGL2 ANTXR1 TNRC6B ITIH3 GIT1 KLK7 UBA5 APLP2 STMN1 DRAP1 FLOT2 OS9 RAB25 EXOSC7 MGST1 TPD52 SCLY PPP1R13L ECHDC3 ADH1B HTT STRA6 BZW2 LORICRIN AKT3 B4GALT7 ADAMTSL4 BTAF1 HDGFL2 SNRPC OGN FUS IBA57 ATXN2L COL1A2 KRT3 ZFAND1 SBSN ISG15 PRG3 OSBPL8 KRT6B CLEC11A CDK1 XPO1 LMOD1 CDC16 COL2A1 LMAN2L SORT1 SULT1A3 ATE1 CREG1 NPNT PPP1R12B S100B FAF1 ACBD3 APCS NCDN CEMIP ADIRF NEU1 UTP15 WASHC3 AMBP TMUB1 CPA3 MSH6 NUDT16L1 HMCN2 TRAPPC6B CD63 SF3B5 PHF14 DNAJC11 IL36G NDRG3 CNTN1 SMAP2 ADIPOQ ZC3H14 MAGED2 HOPX HSPA14 DPT CD248 SSU72 KIAA0319L CHGB PCYT2 SAFB CLIC3 FSCN1 EXOC3 CDH17 DCTN5 ACTA2 P4HA1 EIF2B3 MAOB NID1 DDX54 TCEAL5 PVR FYCO1 FHIP2A DNAAF10 PHRF1 DDX39A KRT15 XRCC6 FAHD1 PHKB ACSL3 GNB1L PHGDH POGZ DPCD TGM1 GABPA NUP153 UBE3A FBXO22 SORBS1 RAB22A SEPHS2
Column: Table5.xlsx-Sheet1-Gene_name

Paper: PMC12259450
